Source: Rummagene, which extracts columns of genes from supplementary tables. Genes are given as human symbols even where the study used another organism, and not in the table's order.

Genes (19): BDNF, CACNA1C, CNR1, COMT, GRIN2B, GRM5, HTR1A, HTR3A, IL1B, IL6, MAOA, MAOB, MTHFR, NPY, POMC, SLC1A2, SLC1A3, TAC1, TNF
Column: Data_Sheet_1.docx-0-Gene
Caption: Serotonergic Neurotransmitters, Glutamatergic neurotransmitters and endocannabinoid genes were broadly expressed in neurons (Figure 1; **Supplementary Table S1**)  Click here for additional data file

Genes (20): ACE, ADCYAP1, BDNF, CACNA1C, CNR1, COMT, GRIN2B, HTR1A, HTR1B, HTR1D, HTR3A, MAOA, MAOB, MTHFR, NOS1, OPRM1, PRL, SLC1A2, SLC1A3, TAC1
Column: Data_Sheet_1.docx-1-Gene
Caption: Serotonergic Neurotransmitters, Glutamatergic neurotransmitters and endocannabinoid genes were broadly expressed in neurons (Figure 1; **Supplementary Table S1**)  Click here for additional data file

Genes (13): ADCYAP1, BDNF, CACNA1C, CNR1, COMT, GRIN2B, GRM5, HTR1D, MAOA, SLC1A2, SLC1A3, TAC1, TNF
Column: Data_Sheet_1.docx-2-Gene
Caption: Serotonergic Neurotransmitters, Glutamatergic neurotransmitters and endocannabinoid genes were broadly expressed in neurons (Figure 1; **Supplementary Table S1**)  Click here for additional data file

Paper: PMC10684773
